Paper: PMC3884694
Gene lists read by software from the paper's tables and supplementary files (Rummagene). Names were converted to human gene symbols, whatever the organism studied; row order is not kept.

Column: v1.xml-Table_1-Antigen
Genes (6): CDH17, KRT20, MUC13, MUC5AC, OLFM4, REG4
